Paper: PMC13726615 (part 2 of 3)
Gene lists read by software from the paper's tables and supplementary files (Rummagene). Names were converted to human gene symbols, whatever the organism studied; row order is not kept.

Column: Supplemental_Table_S2.xlsx-Supplemental_Table_S2-Gene_Symbol
Genes (1492): ABCE1, ABCF1, ABCF2, ABCF3, ABI1, ACACA, ACADVL, ACIN1, ACLY, ACTB, ACTL6A, ACTL6B, ACTN4, ACTR10, ACTR1A, ACTR1B, ACTR2, ACTR3, ADAR, ADD1, ADD3, ADGRA3, ADGRE5, ADNP, ADRM1, AGO2, AHNAK, AHNAK2, AIMP1, AIMP2, AK2, AKAP8, ALDOA, ALDOC, ALYREF, ANAPC1, ANAPC10, ANAPC2, ANAPC4, ANAPC5, ANAPC7, ANKFY1, ANKHD1, ANKRD17, ANKZF1, ANLN, ANP32A, ANP32B, ANP32E, ANXA1, ANXA2, AP1B1, AP1G1, AP2A1, AP2A2, AP2B1, AP2M1, AP3B1, AP3D1, API5, AQR, ARCN1, ARFGAP1, ARFGAP2, ARFGEF2, ARHGAP17, ARHGAP5, ARHGEF7, ARL1, ARPC2, ARPC3, ARPC4, ASCC1, ASCC2, ASCC3, ASH2L, ATL2, ATL3, ATP5F1A, ATP5F1B, ATP6V1G1, ATRX, ATXN10, ATXN2, ATXN2L, AURKA, AVEN, AZGP1, B4GALT5, BAG3, BAG6, BAIAP2, BAIAP2L1, BASP1, BCAS2, BCLAF1, BICD2, BLMH, BLOC1S2, BOD1L1, BPTF, BRAT1, BRD2, BRD4, BRD8, BRIX1, BSG, BTF3, BUD23, BYSL, BZW1, BZW2, C11orf98, C12orf57, C1QBP, CACYBP, CAD, CALD1, CALM1, CALR, CALU, CAND1, CANX, CAP1, CAPG, CAPN1, CAPNS1, CAPRIN1, CAPZA1, CAPZA2, CAPZB, CAST, CAT, CAVIN1, CBX3, CC2D1A, CCAR1, CCAR2, CCDC22, CCNB1, CCNK, CCNT1, CCT2, CCT3, CCT4, CCT5, CCT6A, CCT7, CCT8, CD2AP, CDC16, CDC23, CDC26, CDC27, CDC37, CDC42, CDC42BPB, CDC5L, CDC73, CDK11B, CDK12, CDK14, CDK2, CDK5RAP2, CDK8, CDK9, CDKN2A, CDKN2AIP, CEP55, CFAP20, CGGBP1, CHAMP1, CHD1L, CHD3, CHD4, CHD5, CHD8, CHEK1, CHERP, CHLSN, CHMP2A, CHTF18, CIRBP, CKAP5, CLASP2, CLINT1, CLNS1A, CLTB, CLTC, CLTCL1, CLU, CLUH, CMBL, CNN2, CNN3, CNOT1, CNOT10, CNOT11, CNOT12, CNOT2, CNOT3, CNOT7, CNOT9, CNP, COASY, COLGALT1, COMMD2, COMMD3, COMMD4, COMMD8, COMMD9, COPA, COPB1, COPB2, COPE, COPG1, COPG2, COPRS, COPS2, COPZ1, CORIN, CPS1, CPSF1, CPSF2, CPSF6, CPSF7, CREBBP, CRIP2, CSDE1, CSE1L, CSNK2A1, CSNK2B, CSRP1, CSTF2, CSTF2T, CSTF3, CTBP1, CTBP2, CTNNA1, CTNNA2, CTNNB1, CTNNBL1, CTNND1, CTR9, CTTNBP2NL, CUL2, CUL3, CUL4A, CUL4B, CUL9, CUX1, CWC15, CYFIP1, DARS1, DBN1, DCP1A, DCTN1, DCTN2, DDB1, DDB2, DDX1, DDX17, DDX19A, DDX20, DDX21, DDX23, DDX39A, DDX39B, DDX3X, DDX42, DDX46, DDX47, DDX5, DDX50, DDX6, DEK, DHX15, DHX16, DHX29, DHX36, DHX37, DHX38, DHX40, DHX8, DHX9, DIAPH1, DIAPH3, DIDO1, DIMT1, DIS3, DKC1, DLGAP5, DMAP1, DNAJA1, DNAJA2, DNAJB1, DNAJB11, DNAJC21, DNAJC8, DNAJC9, DNM1, DNM1L, DNM2, DNMT1, DOCK7, DPF2, DPY30, DRG1, DST, DYNC1H1, DYNC1I2, DYNC1LI1, DYNC1LI2, DYNC2H1, DYNLL1, DYNLRB1, DYNLT1, EBNA1BP2, ECM1, EDC3, EDC4, EEF1A1, EEF1A2, EEF1B2, EEF1D, EEF1G, EEF2, EFTUD2, EHBP1L1, EHD1, EHD2, EHD4, EIF1, EIF2A, EIF2AK2, EIF2B1, EIF2B2, EIF2D, EIF2S1, EIF2S2, EIF2S3, EIF3A, EIF3B, EIF3C, EIF3D, EIF3E, EIF3F, EIF3G, EIF3H, EIF3I, EIF3J, EIF3K, EIF3L, EIF3M, EIF4A1, EIF4A2, EIF4A3, EIF4B, EIF4E2, EIF4G1, EIF4G2, EIF4G3, EIF4H, EIF5, EIF5A, EIF5B, ELAC2, ELAVL1, ELMO1, ELOB, ELOC, EMG1, ENO1, EP300, EPB41L2, EPRS1, EPS15L1, ERC1, ERC2, ERGIC1, ERGIC2, ERH, ESYT1, ETF1, EWSR1, EXOC1, EXOC2, EXOC3, EXOC4, EXOC5, EXOC6B, EXOC7, EXOC8, EXOSC1, EXOSC10, EXOSC2, EXOSC4, EXOSC5, EXOSC6, EXOSC7, EXOSC8, EXOSC9, EZR, F10, FABP5, FAM120A, FAM50A, FAM91A1, FANCI, FARSA, FARSB, FASN, FAU, FBL, FBXL18, FEN1, FERMT2, FIBP, FIS1, FKBP10, FKBP15, FLNA, FLNB, FLNC, FOXK1, FOXP1, FOXP4, FOXRED1, FRG1, FRYL, FTSJ3, FUBP1, FUBP3, FUS, FXR1, G3BP1, G3BP2, GALNT2, GANAB, GAPDHS, GAR1, GATAD2A, GATAD2B, GCC2, GCN1, GEMIN2, GEMIN4, GEMIN5, GEMIN6, GEMIN7, GEMIN8, GET3, GFAP, GID8, GIGYF2, GLRX3, GNL3, GOLGA1, GOLGA2, GOLGA3, GOLGA4, GOLGB1, GOLPH3L, GORASP2, GPD2, GPKOW, GPN1, GRWD1, GSN, GSPT1, GTF2E1, GTF2E2, GTF2H1, GTF2I, GTF3C1, GTF3C3, GTF3C4, GTF3C5, GTPBP1, GTPBP4, H1-10, H1-4, H1-5, H2AC8, H2BC12, H3C12, H4C16, HBA2, HBD, HBS1L, HCFC1, HDAC1, HDAC2, HDAC3, HDGF, HDLBP, HDX, HELLS, HGS, HIRIP3, HMGA1, HMGB1, HMMR, HNRNPA0, HNRNPA1, HNRNPA2B1, HNRNPA3, HNRNPAB, HNRNPC, HNRNPCL1, HNRNPD, HNRNPDL, HNRNPF, HNRNPH1, HNRNPH2, HNRNPH3, HNRNPK, HNRNPL, HNRNPLL, HNRNPM, HNRNPR, HNRNPU, HNRNPUL1, HNRNPUL2, HOMER3, HSF1, HSP90AA1, HSP90AB1, HSP90B1, HSPA1A, HSPA1L, HSPA4, HSPA4L, HSPA5, HSPA8, HSPA9, HSPB1, HSPD1, HSPE1, HSPH1, HTATIP2, HTATSF1, HUS1, HUWE1, HYOU1, IARS1, IFI16, IFRD2, IGBP1, IGF2BP1, IGF2BP3, IK, IKBKG, ILF2, ILF3, ILK, IMPDH2, INIP, INPPL1, INTS13, INTS14, INTS3, INTS4, INTS5, IPO5, IPO7, IQGAP1, IQGAP2, IRAG2, IRF2BP1, IRF2BP2, IRF2BPL, ISY1, IVNS1ABP, KARS1, KDELR1, KDM3B, KHDC4, KHDRBS1, KHSRP, KIAA1217, KIF22, KIF23, KIF2A, KIF2C, KIF4A, KIF5B, KIF5C, KIFC1, KLF5, KMT2D, KNSTRN, KPNA2, KPNA3, KPNA4, KPNA6, KPNB1, KTI12, KTN1, L3MBTL2, LAMC1, LAMP2, LANCL1, LARP1, LARP1B, LARP4, LARP4B, LARS1, LASP1, LDHA, LDHB, LEO1, LGALS1, LGALS3BP, LIG1, LIG4, LIMA1, LIMCH1, LIN54, LIN7C, LMAN1, LMAN2, LMAN2L, LMNA, LONP1, LPP, LRPPRC, LRRC47, LRRFIP1, LRWD1, LSM1, LSM11, LSM12, LSM14A, LSM2, LSM4, LSM5, LSM8, LUC7L, LUC7L2, LUC7L3, LYAR, LYZ, MACF1, MAP1B, MAP1LC3B, MAP1S, MAP2K3, MAP3K7, MAP4, MAP7D1, MAPK1, MAPRE1, MARF1, MAST4, MAT2A, MATR3, MBD2, MBD3, MBNL1, MBNL2, MCFD2, MCM3, MCM5, MCM6, MCM7, MDC1, MDN1, MED1, MED12, MED14, MED15, MED16, MED17, MED18, MED19, MED22, MED23, MED24, MED25, MED27, MED28, MED30, MED4, MED6, MED7, MED9, MEF2A, MEF2D, MEIS1, METAP2, METTL13, MFAP1, MGA, MIDEAS, MKI67, MKLN1, MLH1, MLKL, MLLT1, MLST8, MMP17, MOB1B, MORC3, MORF4L1, MORF4L2, MPG, MPHOSPH6, MRE11, MRFAP1, MRGBP, MRRF, MRTFA, MRTO4, MSH2, MSH3, MSH6, MSI2, MSL1, MSN, MTA1, MTA2, MTHFD1, MTHFD2, MTOR, MTREX, MUS81, MVP, MYBBP1A, MYCBP, MYH9, MYL12B, MYL6, MYL6B, MYO1C, NAA50, NABP2, NACA, NACC1, NAMPT, NAP1L1, NBN, NCAPD2, NCAPD3, NCAPG, NCAPG2, NCAPH, NCAPH2, NCBP1, NCBP2, NCBP3, NCCRP1, NCKAP1, NCOR1, NCOR2, NDEL1, NDUFV3, NEDD1, NEFL, NEK7, NELFA, NELFB, NELFCD, NF1, NFIB, NFIC, NHP2, NHSL3, NIBAN2, NIP7, NLE1, NMD3, NME1, NOB1, NOLC1, NONO, NOP58, NOP9, NOSIP, NPLOC4, NPM1, NRAS, NSF, NSL1, NSRP1, NSUN2, NSUN5, NTPCR, NUCB1, NUCB2, NUCLEOLIN, NUDC, NUDT16L1, NUDT21, NUF2, NUFIP2, NUMA1, NUP155, NUP160, NUP214, NUP43, NUP58, NUP62, NUP85, NUP88, NUP93, NUSAP1, OBI1, OGT, ORC2, ORC3, ORC4, ORC5, ORC6, OSBPL11, OSBPL9, OTUD4, OTUD6B, OXSR1, P4HB, PABPC1, PABPC4, PABPN1, PACS1, PAF1, PAFAH1B1, PAICS, PAIP2, PAK2, PALLD, PALS1, PARP1, PARVA, PARVB, PATL1, PAWR, PAXX, PBX1, PCBP1, PCBP2, PCBP3, PCGF6, PCNP, PCYT1A, PDCD10, PDCD4, PDCD6, PDCD6IP, PDIA3, PDIA6, PDLIM5, PDLIM7, PDS5A, PDS5B, PDZD11, PELO, PELP1, PFDN6, PFKFB3, PFKM, PFKP, PGK1, PHC3, PHF3, PHF5A, PHF6, PHGDH, PHLDB1, PICALM, PIH1D1, PIP, PKM, PKN2, PLA2G4A, PLCB3, PLEC, PLEKHA5, PLOD2, PLRG1, PNMA2, PNN, PNPT1, POLA2, POLD3, POLDIP3, POLE, POLE3, POLR1C, POLR1G, POLR2A, POLR2B, POLR2D, POLR2E, POLR2G, POLR2H, POLR2K, POLR3A, POLR3B, POLR3C, POLR3E, PPIA, PPIB, PPIE, PPIH, PPIL1, PPIL2, PPIL3, PPIL4, PPL, PPM1B, PPP1CA, PPP1CC, PPP1R10, PPP2CA, PPP2CB, PPP2R1A, PPP3CB, PRC1, PRDX1, PRDX2, PRDX4, PRIM1, PRIM2, PRKACA, PRKAR2A, PRKDC, PRMT1, PRMT5, PROSER1, PRPF19, PRPF3, PRPF38A, PRPF38B, PRPF4, PRPF40A, PRPF6, PRPF8, PRPS1L1, PRPS2, PRRC1, PRRC2A, PRRC2B, PRRC2C, PRUNE2, PSIP1, PSMA4, PSMA7, PSMB3, PSMC1, PSMC2, PSMC3, PSMC4, PSMC5, PSMC6, PSMD1, PSMD11, PSMD12, PSMD13, PSMD14, PSMD2, PSMD3, PSMD4, PSMD7, PSMD8, PSME3, PSME4, PSPC1, PTBP1, PTGES2, PTK2, PTP4A2, PTPRC, PUF60, PUM1, PURA, PURB, PWP2, QARS1, QKI, QRFPR, QSER1, QSOX2, RAB11A, RAB14, RAB1A, RAB1B, RAB2A, RAB5A, RAB7A, RACGAP1, RACK1, RAD21, RAD50, RAE1, RAI14, RALY, RAN, RANBP2, RANBP9, RANGAP1, RAPGEF2, RARS1, RAVER1, RBBP4, RBBP5, RBBP7, RBM10, RBM12, RBM17, RBM22, RBM25, RBM26, RBM27, RBM3, RBM33, RBM39, RBM4, RBM4B, RBM5, RBM6, RBM8A, RBMS1, RBMX, RCC1, RCC2, RCL1, RCN2, RCOR1, RCOR3, RECQL, RERE, RFC3, RFC4, RFC5, RFX5, RFXANK, RIMS2, RING1, RIOK1, RIOX2, RNF2, RNF20, RNF40, RNPS1, ROCK2, RPA1, RPA3, RPAP3, RPL10, RPL10A, RPL11, RPL12, RPL13, RPL13A, RPL14, RPL17, RPL18, RPL18A, RPL19, RPL21, RPL22, RPL23, RPL23A, RPL24, RPL26, RPL27, RPL27A, RPL29, RPL3, RPL30, RPL31, RPL32, RPL34, RPL35, RPL35A, RPL36, RPL36A, RPL38, RPL4, RPL5, RPL6, RPL7, RPL7A, RPL8, RPLP0, RPLP1, RPLP2, RPP40, RPRD1A, RPRD1B, RPRD2, RPS10, RPS11, RPS13, RPS14, RPS15, RPS15A, RPS16, RPS17, RPS18, RPS19, RPS2, RPS20, RPS23, RPS24, RPS25, RPS26, RPS27, RPS27L, RPS28, RPS3, RPS3A, RPS4X, RPS5, RPS6, RPS6KA4, RPS7, RPS8, RPS9, RPSA, RSL1D1, RSU1, RTCB, RTF1, RTF2, RTN3, RTN4, RTRAF, RUVBL1, RUVBL2, RXRA, RXRB, S100A16, S100A2, S100A4, S100A6, SACK1G, SAFB, SAFB2, SAP18, SAP30BP, SARNP, SART1, SART3, SBDS, SBSN, SCAF8, SCYL1, SCYL2, SDF4, SEC13, SEC22B, SEC23A, SEC24C, SEC31A, SEH1L, SEPTIN2, SEPTIN6, SEPTIN7, SEPTIN9, SERBP1, SERPINH1, SET, SETD1A, SETD2, SETSIP, SF1, SF3A1, SF3A2, SF3A3, SF3B1, SF3B2, SF3B3, SF3B4, SF3B5, SFPQ, SGF29, SHCBP1, SHROOM3, SIN3A, SKA1, SKA3, SKIC8, SKP1, SLAIN2, SLC16A3, SLC35B2, SLC3A2, SLC4A1AP, SLC7A5, SLFN13, SLFN5, SLU7, SMAD4, SMAD9, SMARCA2, SMARCA4, SMARCA5, SMARCB1, SMARCC1, SMARCC2, SMARCD1, SMARCD2, SMARCD3, SMC1A, SMC2, SMC3, SMC4, SMCHD1, SMN2, SMNDC1, SMU1, SNAP91, SND1, SNRNP200, SNRNP40, SNRNP70, SNRPA, SNRPA1, SNRPB2, SNRPC, SNRPD1, SNRPD2, SNRPD3, SNRPE, SNRPG, SNTB2, SNU13, SNW1, SNX12, SNX3, SP1, SPATS2, SPC25, SPDL1, SPG11, SPIN1, SPIN2B, SPINDOC, SPTAN1, SPTB, SPTBN1, SPTBN2, SQSTM1, SRCAP, SREK1, SRP14, SRP19, SRP54, SRP68, SRP72, SRP9, SRPK1, SRRM1, SRRM2, SRRT, SRSF1, SRSF10, SRSF11, SRSF2, SRSF3, SRSF4, SRSF5, SRSF6, SRSF7, SSBP1, SSRP1, STAG2, STAM, STK25, STK26, STK3, STK38, STRAP, STXBP1, SUB1, SUGP1, SUGT1, SUMO1, SUPT16H, SUPT6H, SYNCRIP, TAB1, TAB3, TADA3, TAF12, TAF4, TAF5, TAF6, TAF9, TAGLN, TAGLN2, TBL1X, TBL1XR1, TBL3, TBR1, TCERG1, TCOF1, TCP1, TERF2, TERF2IP, TET2, TET3, TFAP4, TFDP1, TFRC, THBS1, THOC1, THOC2, THOC3, THOC5, THOC6, THRAP3, TIA1, TIAL1, TIMM8A, TJP1, TJP2, TLK1, TLN1, TMED10, TMED4, TMED9, TMOD1, TMOD3, TMPO, TNPO1, TNPO2, TNS4, TOMM34, TOP1, TOP2A, TOP3B, TP53BP1, TPD52, TPD52L2, TPI1, TPM2, TPM3, TPM4, TPR, TPX2, TRA2B, TRAP1, TRAPPC4, TRIM25, TRIM26, TRIM28, TRIO, TRIOBP, TRIP11, TRIP12, TRIP13, TRIP4, TRIP6, TRIR, TRPS1, TRPT1, TRPV2, TRRAP, TSG101, TSLIG3A, TSLIG3B, TSR1, TSR3, TTC1, TTLL2, TUBA1B, TUBA3C, TUBA4A, TUBB, TUBB3, TUBB4A, TUBB8B, TUBG1, TUBGCP2, TUBGCP3, TXLNA, TXN, TXNL4A, U2AF1, U2AF2, U2SURP, UACA, UBAP2, UBAP2L, UBB, UBE2A, UBE2I, UBE2M, UBE2S, UBQLN1, UBQLN2, UBQLN4, UBTF, UBXN7, UCHL5, UFD1, UGDH, UHRF1, UIMC1, UNC13D, UNC45A, UPF1, UPF2, UPF3B, URI1, USO1, USP10, USP3, USP39, USP48, UTS2, VAPB, VARS1, VASP, VAT1, VCL, VCP, VIM, VPS18, VPS26A, VPS26C, VPS33A, VPS39, VPS41, VPS45, VPS4B, VPS51, VPS53, WAC, WARS1, WASF2, WASHC2A, WASHC4, WASHC5, WBP11, WDHD1, WDR11, WDR26, WDR3, WDR33, WDR36, WDR48, WDR5, WDR55, WDR6, WDR77, WDR82, WIZ, WNK1, WNK3, XAB2, XPO1, XPO5, XRCC1, XRCC5, XRCC6, XRN2, YAF2, YBX1, YBX3, YEATS2, YIF1A, YTHDF2, YTHDF3, YWHAB, YWHAE, YWHAH, YWHAQ, YWHAZ, YY1, ZBED1, ZBTB2, ZBTB24, ZC3H11A, ZC3H14, ZC3H15, ZC3H4, ZC3H7B, ZC3HAV1, ZFR, ZMYM2, ZMYM3, ZNF207, ZNF326, ZNF598, ZNF622, ZNF717, ZNF830, ZRANB2, ZYX

Column: Supplemental_Table_S2.xlsx-Supplemental_Table_S2-Gene_Symbol_1
Genes (1299): AATF, ABCA3, ABCE1, ABCF1, ABCF2, ACACA, ACIN1, ACLY, ACOT9, ACTA2, ACTB, ACTL6A, ACTL6B, ACTN1, ACTN4, ACTR1A, ACTR1B, ADAR, ADARB1, ADD3, ADRM1, AFF4, AFG2A, AFG2B, AGO2, AHNAK, AJUBA, AK2, AKAP8, ALYREF, ANAPC1, ANAPC16, ANAPC4, ANAPC7, ANKEF1, ANKHD1, ANKRD17, ANKRD28, ANKZF1, ANP32B, AP1B1, AP2A1, AP2A2, AP2B1, AP2M1, AP2S1, AP3B1, AP3D1, AP3M2, APEX1, API5, APOBEC3A, AQR, ARCN1, ARF4, ARFGEF2, ARGLU1, ARHGEF2, ARID2, ARL1, ARL6IP4, ASCC1, ASCC2, ASCC3, ASH2L, ATP5F1A, ATRX, ATXN10, AVEN, AZGP1, BAG1, BAG2, BAIAP2L1, BANF1, BAZ1A, BBX, BCAS2, BCCIP, BCL7C, BCLAF1, BLMH, BMS1, BOP1, BRD7, BRD9, BRIX1, BTAF1, BTF3, BUB3, BYSL, BZW1, BZW2, C11orf98, C12orf57, C19orf53, C1orf167, C8orf33, CACYBP, CAD, CALM1, CALU, CAMK2D, CAPNS1, CAPZA1, CAPZA2, CAVIN1, CBX1, CCAR1, CCAR2, CCDC106, CCDC137, CCDC86, CCNK, CCT2, CCT3, CCT4, CCT5, CCT6A, CCT7, CCT8, CD2BP2, CDC123, CDC40, CDC42, CDC42BPA, CDC5L, CDC73, CDK12, CDK13, CDK2AP1, CDK5RAP2, CDK7, CDK9, CDKN2A, CDKN2AIP, CEBPZ, CEP68, CGGBP1, CHAMP1, CHD3, CHD4, CHD6, CHD9, CHERP, CHLSN, CHTOP, CKAP5, CLCF1, CLNS1A, CLTC, CLTCL1, CLU, CLUH, CMAS, CMBL, CNN2, CNN3, CNOT1, CNOT11, CNOT12, CNOT2, CNOT7, CNOT9, CNP, COMMD3, COPA, COPB1, COPB2, COPG1, COPRS, COPZ1, CPS1, CPSF1, CPSF3, CPSF6, CPSF7, CRIP2, CRNKL1, CSDE1, CSE1L, CSNK1A1, CSNK2A1, CSRP1, CSTF1, CSTF2, CSTF3, CTBP1, CTBP2, CTCF, CTNNA1, CTNNA2, CTNNBL1, CTNND1, CTTN, CUL2, CUL3, CUL4A, CUL9, CUX1, CWC22, CYP21A2, DAP3, DARS1, DCAF1, DCTN1, DCTN2, DDB1, DDX1, DDX10, DDX17, DDX18, DDX20, DDX21, DDX23, DDX24, DDX27, DDX31, DDX39A, DDX39B, DDX3X, DDX41, DDX42, DDX46, DDX47, DDX5, DDX50, DDX51, DDX52, DDX54, DDX55, DDX56, DDX6, DDX60, DEK, DHX15, DHX16, DHX29, DHX30, DHX36, DHX37, DHX40, DHX57, DHX8, DHX9, DIDO1, DIMT1, DIS3, DKC1, DMAP1, DNAJA1, DNAJA2, DNAJC21, DNAJC8, DNAJC9, DNM1, DNM2, DNMT1, DPF2, DPY30, DRAP1, DRG1, DUSP12, DYNC1H1, DYNC1I2, DYNLL1, DYNLT1, E2F6, E2F7, EBF4, EBNA1BP2, ECT2, EDC4, EEF1A1, EEF1B2, EEF1D, EEF1G, EEF2, EFTUD2, EHD2, EHD4, EIF1, EIF2AK2, EIF2B1, EIF2B2, EIF2B3, EIF2B4, EIF2B5, EIF2S1, EIF2S2, EIF2S3, EIF3B, EIF3C, EIF3D, EIF3E, EIF3F, EIF3H, EIF3I, EIF3L, EIF3M, EIF4A1, EIF4A3, EIF4B, EIF4G1, EIF4G2, EIF4G3, EIF5, EIF5A, EIF5B, EIF6, ELAVL1, ELMO1, ELOC, ELP1, ELP2, ELP3, EME1, EMG1, EMSY, EP300, EP400, EPAS1, EPRS1, ERCC3, ERGIC2, ERH, ESRP2, ESYT1, EWSR1, EXOC2, EXOC7, EXOSC1, EXOSC10, EXOSC3, EXOSC4, EXOSC5, EXOSC6, EXOSC7, EXOSC9, EZR, FAM120A, FAM50A, FANCD2, FANCI, FARP1, FASN, FAU, FBL, FBXO7, FEN1, FERMT2, FIP1L1, FIS1, FLNA, FLNB, FLNC, FOXRED1, FTSJ3, FUBP1, FUBP3, FUS, FXR1, G3BP1, G3BP2, GALNT2, GAPDH, GAR1, GARS1, GATAD2A, GCN1, GEMIN2, GEMIN4, GEMIN5, GEMIN8, GFAP, GID8, GIGYF2, GIPC1, GLYR1, GMPS, GNL2, GNL3, GNL3L, GPATCH4, GRWD1, GSK3B, GTF2E2, GTF2H1, GTF2I, GTF3C1, GTF3C2, GTF3C3, GTF3C4, GTF3C5, GTPBP1, GTPBP4, H1-10, H1-2, H1-3, H1-4, H2AC20, H2AC21, H2AC8, H2AX, H2AZ1, H2BC11, H2BC12, H3C12, H4C16, HBA2, HBD, HCFC1, HDAC1, HDAC2, HDAC3, HDLBP, HEATR1, HERC2, HERC5, HEXIM1, HMGB1, HMGB2, HNRNPA0, HNRNPA1, HNRNPA2B1, HNRNPA3, HNRNPAB, HNRNPC, HNRNPCL1, HNRNPD, HNRNPDL, HNRNPF, HNRNPH1, HNRNPH2, HNRNPK, HNRNPL, HNRNPLL, HNRNPM, HNRNPR, HNRNPU, HNRNPUL1, HNRNPUL2, HP1BP3, HSP90AA1, HSP90AB1, HSP90B1, HSPA1A, HSPA4, HSPA5, HSPA8, HSPA9, HSPB1, HSPD1, HSPH1, HTRA1, HUWE1, IFI16, IFRD2, IGF2BP1, IGF2BP3, IGHMBP2, ILF2, ILF3, ILK, IMPDH2, INIP, INO80E, INTS1, INTS10, INTS11, INTS12, INTS14, INTS2, INTS3, INTS4, INTS5, INTS6, INTS7, INTS9, IPO4, IPO5, IPO7, IQGAP1, IQGAP2, IQGAP3, IRF2BP2, ISG20L2, ISY1, IVNS1ABP, KARS1, KAT5, KBTBD4, KDM1A, KDM3B, KDM5A, KHDRBS1, KHDRBS3, KHSRP, KIF11, KIF18A, KIF1C, KIF21A, KIF23, KIF2A, KIF2C, KIF4A, KLHL21, KPLCE, KPNA2, KPNA3, KPNA4, KPNB1, KRI1, KRR1, L3MBTL2, LAMA5, LANCL1, LARP1, LARP1B, LARP7, LAS1L, LGALS3BP, LIG3, LIG4, LIN9, LMNA, LRRC41, LRRC47, LSM1, LSM10, LSM11, LSM14A, LSM7, LSM8, LTN1, LTV1, LUC7L, LUC7L2, LUC7L3, LYAR, MACROH2A1, MAGED2, MAGOH, MAP1B, MAP1S, MAP2K3, MAP3K7, MAP4, MAP7D1, MATR3, MBD2, MBD3, MBD4, MCFD2, MCM3, MCM7, MDC1, MDN1, MED1, MED10, MED12, MED15, MED16, MED19, MED23, MED24, MED28, MED4, MED9, MEIS1, MELK, MEN1, MEPCE, METAP2, METTL13, MFAP1, MGA, MKI67, MLH1, MLLT1, MOB1B, MORF4L1, MORF4L2, MOV10, MPG, MPHOSPH6, MPHOSPH8, MRE11, MRGBP, MRPL11, MRPL12, MRPL28, MRPS22, MRPS27, MRPS34, MRTO4, MSH2, MSH3, MSH6, MSI2, MSL1, MTA1, MTA2, MTMR1, MTOR, MTREX, MUS81, MVP, MYBBP1A, MYCBP, MYH9, MYL6, MYL6B, MZT2B, NACA, NAP1L1, NAP1L4, NAT10, NBEAL1, NBN, NCAPD2, NCAPG, NCAPG2, NCAPH2, NCBP1, NCKAP1, NCOR1, NCOR2, NDEL1, NEFL, NELFA, NELFB, NF1, NHP2, NIBAN2, NIFK, NIPBL, NKRF, NMD3, NOC3L, NOC4L, NOL10, NOL6, NOL9, NOLC1, NONO, NOP14, NOP2, NOP53, NOP58, NOP9, NPLOC4, NPM1, NPM3, NR2F1, NSUN2, NSUN5, NTPCR, NUBP2, NUCB1, NUCLEOLIN, NUP107, NUP133, NUP155, NUP160, NUP37, NUP62, NUP85, NUP98, NUSAP1, NXF1, OASL, OBI1, OGT, ORC2, ORC3, ORC5, OSBPL11, OTUD4, P4HB, PABPC1, PABPC4, PAH, PAK1IP1, PALLD, PALS1, PARP1, PARP2, PAXBP1, PBRM1, PBX1, PCBP1, PCBP2, PCBP3, PCGF6, PCNA, PCNP, PDAP1, PDCD11, PDCD6, PDCD7, PDIA6, PDLIM7, PDS5A, PDS5B, PEG10, PELO, PELP1, PES1, PFDN5, PFKL, PFKM, PFKP, PHAX, PHC3, PHF10, PHF5A, PHF6, PHGDH, PHOX2B, PI4KA, PIGZ, PIP5K1B, PKM, PLCD3, PLEC, PLRG1, PMS1, PMS2, PNO1, POLA2, POLDIP3, POLE, POLE2, POLR1A, POLR1C, POLR1E, POLR1G, POLR2A, POLR2B, POLR2E, POLR2F, POLR2H, POLR3C, POP1, POP4, POP7, PPAN, PPIB, PPIE, PPIG, PPIH, PPIL1, PPIL3, PPIL4, PPM1B, PPP1CA, PPP1CC, PPP1R10, PPP2CB, PPP2R1A, PPP2R1B, PPP3CB, PPP4R3A, PPP4R3B, PPP6C, PPP6R3, PRDX1, PRDX2, PRDX4, PRIM2, PRKAR2A, PRKDC, PRKRA, PRMT1, PRMT5, PRP4K, PRPF19, PRPF3, PRPF31, PRPF38A, PRPF38B, PRPF4, PRPF6, PRPF8, PRPS1, PRPS2, PRR3, PRRC2A, PRRC2C, PRUNE2, PSIP1, PSMA4, PSMA7, PSMC1, PSMC2, PSMC3, PSMC4, PSMC5, PSMC6, PSMD1, PSMD11, PSMD14, PSMD2, PSMD3, PSMD5, PSMD6, PSME3, PSME4, PSPC1, PTBP1, PTBP3, PUF60, PUM3, PURA, PURB, PWP1, PWP2, RAB13, RACGAP1, RACK1, RAD23A, RAD23B, RAD50, RAI14, RALY, RAN, RANBP2, RANGAP1, RARS1, RAVER1, RBBP4, RBBP5, RBBP6, RBBP7, RBFOX2, RBFOX3, RBM10, RBM12, RBM17, RBM19, RBM22, RBM25, RBM26, RBM27, RBM28, RBM3, RBM34, RBM39, RBM4, RBM42, RBM45, RBM4B, RBM5, RBM8A, RBMX, RBMXL1, RCC1, RCC2, RCL1, RCOR1, RCOR3, RDX, RECQL, REPIN1, REXO4, RFC1, RFC2, RFC3, RFC4, RFC5, RFX5, RICTOR, RIF1, RIOK1, RIOK2, RIOX2, RNF213, RNF40, RNPC3, RNPS1, RO60, RPA1, RPA2, RPA3, RPAP3, RPF2, RPL10, RPL10A, RPL11, RPL13, RPL13A, RPL14, RPL15, RPL17, RPL18, RPL18A, RPL19, RPL21, RPL22, RPL22L1, RPL23, RPL23A, RPL24, RPL26, RPL26L1, RPL27, RPL27A, RPL28, RPL29, RPL30, RPL31, RPL32, RPL34, RPL35, RPL35A, RPL36, RPL36A, RPL36AL, RPL37, RPL37A, RPL38, RPL4, RPL5, RPL6, RPL7, RPL7A, RPL7L1, RPL8, RPLP0, RPLP1, RPLP2, RPP25, RPP25L, RPP30, RPP40, RPRD1A, RPRD2, RPS10, RPS11, RPS12, RPS13, RPS14, RPS15, RPS15A, RPS17, RPS18, RPS19, RPS2, RPS20, RPS21, RPS23, RPS24, RPS25, RPS26, RPS27, RPS27L, RPS28, RPS29, RPS3, RPS3A, RPS4X, RPS5, RPS6, RPS7, RPS8, RPS9, RPSA, RRM1, RRP1, RRP12, RRP15, RRP1B, RRP7A, RRP8, RRS1, RSBN1L, RSL1D1, RSL24D1, RSU1, RTCA, RTCB, RTRAF, RUVBL1, RUVBL2, RXRA, S100A4, SAAL1, SAFB2, SAMD4B, SAP18, SAP30BP, SART1, SART3, SBF1, SBSN, SCAF1, SCAF4, SCAF8, SCRIB, SDAD1, SDHA, SEC23A, SEC23B, SEC31A, SEH1L, SEMA3C, SEPTIN7, SERBP1, SERPINH1, SETX, SF1, SF3A1, SF3A2, SF3A3, SF3B1, SF3B2, SF3B3, SF3B4, SF3B5, SF3B6, SFPQ, SGF29, SH3BP4, SIN3A, SKA1, SKIC2, SKIC8, SKP1, SLAIN2, SLC3A2, SLFN5, SLTM, SLX9, SMARCA2, SMARCA4, SMARCA5, SMARCB1, SMARCC1, SMARCC2, SMARCD2, SMARCE1, SMC1A, SMC2, SMC3, SMC4, SMC6, SMCHD1, SMN2, SMNDC1, SMU1, SND1, SNRNP200, SNRNP35, SNRNP40, SNRNP70, SNRPA, SNRPA1, SNRPB, SNRPB2, SNRPC, SNRPD2, SNRPD3, SNRPE, SNRPF, SNU13, SNW1, SNX12, SNX3, SOX10, SPATS2L, SPIN1, SPIN2B, SPINDOC, SPOUT1, SPTAN1, SPTB, SPTBN1, SPTBN2, SPTY2D1, SQSTM1, SRBD1, SREK1, SRP14, SRP19, SRP54, SRP68, SRP72, SRP9, SRPK1, SRPK2, SRRM1, SRRM2, SRRT, SRSF1, SRSF10, SRSF11, SRSF2, SRSF3, SRSF4, SRSF5, SRSF6, SRSF7, SRSF9, SSB, SSBP1, SSRP1, STAG2, STAU1, STAU2, STK38, STK40, STRAP, SUB1, SUPT16H, SUPT6H, SURF6, SYMPK, SYNCRIP, TAB1, TAB2, TAB3, TADA2B, TAF15, TAF4, TAF5, TAF5L, TAF6, TAF6L, TAF8, TAF9, TAGLN2, TARBP1, TBL1X, TBL1XR1, TBL3, TBP, TCERG1, TCF25, TCOF1, TCP1, TELO2, TENT4B, TET2, TET3, TEX10, TFAP4, TFB1M, TFDP1, TFIP11, TGFBI, THAP11, THOC2, THOC3, THOC6, THRAP3, THUMPD1, TIMM8A, TJP1, TK1, TKT, TLN1, TMED10, TMOD3, TMPO, TNPO1, TNPO3, TOE1, TOMM34, TONSL, TOP1, TOP2A, TOP2B, TP53BP1, TPM3, TPR, TPX2, TRA2B, TRIM25, TRIM26, TRIM28, TRIM56, TRIO, TRIP12, TRIP13, TRIP4, TRIR, TRMT112, TRMT1L, TRPT1, TRRAP, TSLIG3B, TSPYL1, TSPYL2, TSR1, TTI1, TTI2, TUBA3C, TUBA4A, TUBAL3, TUBB, TUBB4A, TUBB4B, TUBG1, TUBGCP2, TUFM, TUT1, TUT7, TXN, TXNL4A, U2AF1, U2AF2, U2SURP, UBA1, UBAP2, UBAP2L, UBB, UBE2I, UBR5, UBTF, UPF1, UPF2, UPF3B, URB1, USP10, USP34, USP39, USP48, USP7, USP9X, USP9Y, UTP14A, UTP14C, UTP18, UTP20, UTP23, UTP3, UTP4, UTRN, UTS2, VAC14, VARS1, VCP, VIM, VPS18, VPS33A, VPS41, VPS45, VPS51, VRK1, WARS1, WASHC4, WBP11, WDR12, WDR18, WDR26, WDR3, WDR36, WDR43, WDR5, WDR55, WDR6, WDR77, WDR82, WIZ, WRN, XAB2, XPC, XPO1, XPO6, XRCC4, XRCC5, XRCC6, XRN1, XRN2, YBX1, YBX3, YEATS2, YTHDC2, YTHDF2, YTHDF3, YWHAB, YWHAG, YWHAQ, YWHAZ, ZBTB11, ZBTB2, ZBTB24, ZC3H15, ZC3H4, ZC3HAV1, ZCCHC8, ZFR, ZMYM2, ZNF148, ZNF207, ZNF326, ZNF622, ZNF668, ZYX
